Paper: PMC8383179
Gene lists read by software from the paper's tables and supplementary files (Rummagene). Names were converted to human gene symbols, whatever the organism studied; row order is not kept.

Column: Table_1.docx-0-Gene_producta
Caption: QuantStudio 3 RT-PCR system (ThermoFisher Scientific, Waltham, MA, USA). Primer sequences are listed in **Supplementary Table 1**  Sequences of oligonucleotide primers used for real-time PCR, length of the respective PCR product, and gene accession number  Click here for additional data file
Genes (11): CCL20, CXCL2, CXCL8, FOS, FOSB, IL6, JUNB, MAP3K12, MAPK15, NFKBIA, TNFAIP3

Column: Table_6.DOCX-0-Gene_name
Caption: downregulated, and the other 29 genes were upregulated after ETEC infection (Figure 7A and **Supplementary Table 6**)  Expression of 30 “core DEGs” involved in inflammatory signaling pathways  Click here for additional data file
Genes (26): AREG, BCL3, CCL20, CLCF1, CXCL2, CXCL8, DUSP1, DUSP5, EDN1, EPHA2, FOS, FOSB, IL11, IL1A, IL6, JUNB, LIF, MAP3K12, MAPK15, NFKBIA, NR4A1, PLAU, PLK3, PTGS2, RNASEL, TNFAIP3

Column: Table_5.XLS-表达差异详情表-Unnamed_1
Caption: DEGs. The list of DEGs, along with their FCs and annotations, were presented in **Supplementary Table 5**  Annotation of DEGs between CON and LPS groups  Click here for additional data file
Genes (107): ALK, AREG, ATF3, BCL3, BHLHE40, BTG2, CBX2, CCDC73, CCL20, CCN1, CCN2, CFAP69, CHAC1, CITED2, CLCF1, CSRNP1, CXCL2, CXCL8, DACT1, DDIT4, DNAJB1, DUSP1, DUSP5, EDN1, EGR1, EPHA2, ERRFI1, FANCF, FBXO32, FIGNL1, FILIP1L, FOS, FOSB, GBA3, GPRIN1, HASPIN, HBEGF, HJURP, HPS6, HYAL1, IER2, IER3, IL11, IL1A, IL6, INSIG1, IQCC, ITPKB, JUNB, KBTBD7, KLB, LCMT2, LIF, LIPT1, MAFF, MAP3K12, MAPK15, MASP2, MLLT11, MT-ND3, MT-ND4L, MT-ND5, MT-ND6, NFKBIA, NFKBIZ, NPPB, NR4A1, NR4A2, NR4A3, NUAK2, OTX1, PDZD2, PFKFB3, PHLDA2, PLAU, PLAUR, PLK3, PLPPR3, POU3F2, PRAG1, PTGS2, RCAN1, RGS2, RGS4, RNASEL, RND1, RNF39, RWDD2A, SAT1, SERPINB2, SLC25A25, SLC51A, SLX4, SNAI1, TAMALIN, TBCC, TCIM, TENT5B, TNFAIP3, TRIB1, UBC, USP27X, VPS9D1, ZC3H12A, ZFAND2A, ZFP36, ZNF658
